Paper: PMC13617048
Source: Rummagene, which extracts columns of genes from supplementary tables. Genes are given as human symbols even where the study used another organism, and not in the table's order.

Column: v1.xml-Table_3-Gene
Genes (11): FFAR2, GAPDH, GHRH, IL10, IL6, MAPK8, NPY, POMC, PTGER3, PTGES, SST
